Paper: PMC9487927
Source: Rummagene, which extracts columns of genes from supplementary tables. Genes are given as human symbols even where the study used another organism, and not in the table's order.

Column: IPHB_60_2098344.nxml--Target
Caption: are shared targets. The information for the top 30 key targets is listed in **Table 1**  Key targets of UA + ATS acting on AD (top 30)INSAKT1TP53IL6MAPK3VEGFAEGFRSRCCASP3TNFMYCSTAT3JUNHRASIGF1MAPK8PTENCCND1NOTCH1CTNNB1HSP90AA1PTGS2MTORAPPESR1MMP9FOSPIK3CAIL1BMAPK14
Genes (30): AKT1 APP CASP3 CCND1 CTNNB1 EGFR ESR1 FOS HRAS HSP90AA1 IGF1 IL1B IL6 INS JUN MAPK14 MAPK3 MAPK8 MMP9 MTOR MYC NOTCH1 PIK3CA PTEN PTGS2 SRC STAT3 TNF TP53 VEGFA
